Source: Rummagene, which extracts columns of genes from supplementary tables. Genes are given as human symbols even where the study used another organism, and not in the table's order.

Genes (41): ABO, ACKR1, ADCY9, ADGRE1, ADORA2B, AMELX, C6, CD36, CD40LG, CFTR, CR1, DERL3, G6PD, GBP7, GNAS, HBB, ICAM1, IL10, IL13, IL17RD, IL17RE, IL1A, IL1B, IL20RA, IL22, IL4, IL4R, IRF1, LTA, NOD1, NOS2, RGS2, RTN3, SLC44A4, SPTB, TLR1, TLR4, TLR6, TLR9, TNF, TRIM5
Column: 1475-2875-10-250.nxml--gene
Caption: pathological effects were included. SNPs were selected using information from the literature and dbSNP [**3**]  Polymorphisms genotyped using SEQUENOM® iPLEX®GBP7DARCRGS2IL10CR1IL1AIL1BIL17RETLR9IL17RDTLR1TLR6C6IRF1IL13IL4LTATNFCTL4IL20RANOD1CD36CFTRTLR4ABOHBBTRIM5RTN3IL22SPTBADCY9IL4RADORA2BNOS2EMR1ICAM1GNASDERL3AMELXCD40LGG6PD

Paper: PMC3177816
